Paper: PMC7299931 (part 2 of 3)
Source: Rummagene, which extracts columns of genes from supplementary tables. Genes are given as human symbols even where the study used another organism, and not in the table's order.

Column: 41467_2020_16682_MOESM11_ESM.xlsx-Supplementary_Data_8-Unnamed_3
Caption: Supplementary Data 8
Genes (64): NDUFB5, KLHL6, DNAJC19, TMEM41A, YEATS2, MAGEF1, SOX2, MAP3K13, TRA2B, POLR2H, DVL3, DGKG, PSMD2, TTC14, CHRD, MAP6D1, SENP2, GNB4, VPS8, PEX5L, ACTL6A, MCF2L2, VWA5B2, ZNF639, HTR3E, ALG3, HTR3D, EIF2B5, IGF2BP2, THPO, USP13, FXR1, ATP11B, LAMP3, EHHADH, CAMK2N2, ETV5, NAALADL2, MCCC1, CRYGS, KCNMB3, MRPL47, PARL, ECE2, AP2M1, LIPH, EPHB3, FAM131A, KCNMB2, DCUN1D1, B3GNT5, CCDC39, C3orf70, EIF4G1, CLCN2, HTR3C, PIK3CA, ABCF3, MFN1, TBL1XR1, ZMAT3, TBCCD1, KLHL24, ABCC5

Column: 41467_2020_16682_MOESM11_ESM.xlsx-Supplementary_Data_8-Unnamed_9; 41467_2020_16682_MOESM11_ESM.xlsx-Supplementary_Data_8-Unnamed_40
Caption: Supplementary Data 8
Genes (40): PCDHGA8, PCDHGA11, PCDHGA6, PCDHB16, PCDHGA7, PCDHGA12, PCDHGB1, PCDHGC4, PCDHB14, TAF7, PCDHB11, PCDHGB5, PCDHB5, PCDHGA10, PCDHB4, PCDHB9, PCDHB1, PCDHGA2, SLC25A2, PCDHGB2, PCDHGB6, PCDHGB3, PCDHB2, PCDHB6, PCDHGA3, PCDHGB7, PCDHB10, PCDHGA9, PCDHB8, PCDHGA4, PCDHB7, PCDHGA1, PCDHGB4, PCDHB12, PCDHGA5, PCDHB13, PCDHB15, PCDHB3, PCDHGC3, PCDHGC5

Column: 41467_2020_16682_MOESM11_ESM.xlsx-Supplementary_Data_8-Unnamed_10
Caption: Supplementary Data 8
Genes (8): KLLN, PTEN, MINPP1, RNLS, LIPJ, ATAD1, LIPF, PAPSS2

Column: 41467_2020_16682_MOESM11_ESM.xlsx-Supplementary_Data_8-Unnamed_11
Caption: Supplementary Data 8
Genes (8): PCDH17, DIAPH3, TDRD3, PRR20B, PRR20D, PRR20A, PRR20C, PRR20E

Column: 41467_2020_16682_MOESM11_ESM.xlsx-Supplementary_Data_8-Unnamed_12
Caption: Supplementary Data 8
Genes (170): GALNT16, PLEKHD1, SAMD15, DPF3, HSPA2, STON2, RTN1, GPHB5, TMED10, TGFB3, SPTB, ENTPD5, PROX2, ZFYVE1, DNAL1, PCNX1, RAB15, ISM2, SIX6, POMT2, ERH, GTF2A1, AKAP5, ACOT2, VIPAS39, NRXN3, RDH12, DCAF5, TMEM63C, SIX4, MAP3K9, ANGEL1, ACOT4, PLEKHH1, BBOF1, SPTLC2, ZC2HC1C, FLVCR2, PSEN1, ZDHHC22, SGPP1, ADAM21, KCNH5, MTHFD1, VASH1, RIOX1, LTBP2, ATP6V1D, IRF2BPL, SLC8A3, SRSF5, SUSD6, CCDC177, PIGH, NGB, SYNJ2BP-COX16, FNTB, ISCA2, PTGR2, FLRT2, ERG28, NUMB, SYNJ2BP, DCAF4, MNAT1, EXD2, SNW1, SIPA1L1, FCF1, RAD51B, YLPM1, GPATCH2L, ALDH6A1, JKAMP, PLEK2, TMED8, GPR65, SMOC1, RHOJ, GSTZ1, COX16, HEATR4, CEP128, PALS1, L3HYPDH, FUT8, JDP2, FAM161B, AHSA1, TRMT5, ARG2, MED6, GPX2, DLST, ABCD4, PNMA1, PLEKHG3, ACOT1, ZFP36L1, ESRRB, CCDC196, NEK9, ACTN1, RBM25, COQ6, SYNDIG1L, VSX2, LRRC74A, VRTN, ESR2, SIX1, GPHN, EIF2B2, WDR89, PPP1R36, MAX, CDC50B, ALKBH1, NOXRED1, PAPLN, MIDEAS, CHURC1, ADAM20, ACYP1, AREL1, BATF, PPM1A, C14orf39, GALC, ZNF410, PGF, TMEM229B, DIO2, VTI1B, TTLL5, DAAM1, CCDC175, CHURC1-FNTB, RGS6, SLC38A6, IFT43, SLIRP, SYT16, CIPC, ZBTB1, SEL1L, PRKCH, GPR135, FOS, LIN52, RDH11, RPS6KL1, GARIN2, TTC9, ZFYVE26, NPC2, DHRS7, SNAPC1, SLC10A1, PCNX4, SLC39A9, ADCK1, HIF1A, ZBTB25, TSHR, EIF2S1, MLH3, ACOT6, PPP2R5E, SYNE2

Column: 41467_2020_16682_MOESM11_ESM.xlsx-Supplementary_Data_8-Unnamed_16
Caption: Supplementary Data 8
Genes (243): SLC13A5, KCNAB3, FXR2, SLC52A1, PRPF8, PIMREG, HS3ST3A1, MNT, RCVRN, SLC25A35, NTN1, SHISA6, RPAIN, ELP5, USP43, COX10, DHRS7C, MAP2K4, EMC6, ZBTB4, RNASEK, TLCD3A, DOC2B, SCARF1, DLG4, MRM3, HIC1, FBXO39, TMEM256, PIK3R5, ZFP3, CNTROB, TNFSF12-TNFSF13, SPEM2, ARRB2, INPP5K, OR1A2, XAF1, CAMKK1, TAX1BP3, CAMTA2, DERL2, ACADVL, SLC43A2, MYBBP1A, MYH13, CYB5D1, ARHGAP44, MYH4, C17orf107, EIF5A, SLC16A11, ZMYND15, SAT2, OR1E1, TNFSF12, TRPV1, CTNS, PFN1, PER1, SGSM2, HES7, DVL2, ALOXE3, METTL16, ASGR2, DNAH9, DNAH2, NLGN2, TM4SF5, OR3A2, GPS2, RAP1GAP2, RNF167, MED11, TMEM102, ZNF232, FGF11, CD68, KIF1C, ALOX12, PLSCR3, TMEM95, P2RX1, CDRT15, BHLHA9, MYO1C, TMEM220, RANGRF, OR1D5, GLP2R, RPL26, TNFSF13, WDR81, GLOD4, SLC25A11, CLDN7, BORCS6, GLTPD2, CCDC42, MINK1, RPA1, LOC728392, SENP3, PAFAH1B1, ATP2A3, BCL6B, GGT6, HS3ST3B1, ALOX12B, SMTNL2, P2RX5, TRPV3, MYH3, GUCY2D, MFSD6L, MYH1, OR1E2, CLEC10A, ALOX15B, USP6, SCIMP, POLR2A, PFAS, WSCD1, TMEM107, SPNS2, ABR, MIS12, ZNF594, PIRT, SOX15, KCTD11, MYH10, SLC2A4, DHX33, NEURL4, KDM6B, ELAC2, OR1D2, TRARG1, TRAPPC1, MED31, GAS7, PIK3R6, SERPINF1, NCBP3, INCA1, SRR, RTN4RL1, SPATA22, TLCD2, STX8, VPS53, RPH3AL, DPH1, MPDU1, CRK, TP53, PITPNA, SHPK, SPNS3, YWHAE, CYB5D2, ANKFY1, UBE2G1, NUP88, ODF4, OR3A1, ZZEF1, TXNDC17, ATP1B2, PITPNM3, TEKT1, YBX2, ALOX15, GABARAP, BACC1, NXN, HASPIN, ACAP1, VAMP2, SPEM1, SERPINF2, TNK1, VMO1, NLRP1, SMYD4, WRAP53, EIF4A1, SMG6, ADPRM, PLD2, PMP22, TSR1, PSMB6, CHD3, C1QBP, SLC16A13, LIAT1, SPAG7, CXCL16, AIPL1, GEMIN4, CTC1, AURKB, SCO1, NAA38, RFLNB, RNF222, SLC35G6, C17orf100, RABEP1, TIMM22, CHRNB1, ASGR1, NDEL1, PHF23, CFAP52, ITGAE, ARHGEF15, OVCA2, KIAA0753, ENO3, MYOCD, CHRNE, RILP, OR1A1, OR1G1, MYH8, MYH2, OR1D4, KRABD2, SHBG, EFNB3, GP1BA, SPDYE4, PELP1, CTDNEP1, ZNF18, OR3A3, ASPA, TMEM88

Column: 41467_2020_16682_MOESM11_ESM.xlsx-Supplementary_Data_8-Unnamed_17
Caption: Supplementary Data 8
Genes (370): PSMD9, EID3, TMTC3, GATC, MYBPC1, TCHP, KNTC1, VEZT, OAS1, OAS3, B3GNT4, POC1B-GALNT4, PWP1, MVK, HAL, PHETA1, ZFC3H1, ABCB9, UTP20, SLC41A2, C12orf76, TMPO, UBC, MGAT4C, FICD, SYCP3, PGAM5, VPS33A, MYL2, NOPCHAP1, TSPAN8, OASL, GLIPR1L2, ZNF84, KCNC2, GOLGA3, CAMKK2, MED13L, LHX5, ZNF605, ADGRD1, STAB2, CNOT2, PLA2G1B, OGFOD2, FBRSL1, NCOR2, P2RX7, MYO1H, NR2C1, ACADS, HNF1A, PPFIA2, TBC1D15, C12orf42, KCNMB4, CIT, LRRIQ1, GALNT9, RILPL1, CKAP4, DRC10, TCTN1, FBXO21, TMEM116, MAPKAPK5, LTA4H, RAB21, SPIC, SCARB1, CCDC60, C12orf75, ATXN2, EEA1, TXNRD1, CFAP73, MTRFR, SART3, USP44, SLC6A15, BRI3BP, THAP2, PUS1, CHST11, OTOGL, GLT8D2, ATXN7L3B, SPRING1, GPN3, UQCC6, NAV3, CRADD, FOXN4, TMEM119, ACAD10, DAO, ZNF268, BBS10, EIF2B1, OSBPL8, UBE3B, ELK3, NT5DC3, SLC25A3, KRR1, CCDC62, CCER1, NDUFA12, HVCN1, SBNO1, ATP6V0A2, FAM222A, MPHOSPH9, RNF34, IFT81, TMEM120B, RFX4, PTPRR, CHPT1, ANAPC5, TSPAN19, RNFT2, SNRPF, FBXW8, PMCH, NOC4L, RAB3IP, PHLDA1, ATP2A2, STX2, NOS1, TPCN1, MTERF2, VPS37B, DUSP6, CUX2, AMDHD1, GARIN6, P2RX2, GLIPR1L1, NTS, RFLNA, CRY1, RIC8B, VPS29, IKBIP, ALKBH2, KSR2, DDX51, NTN4, PTPRQ, CDK2AP1, KMT5A, P2RX4, PAWR, PTPN11, ZDHHC17, PPTC7, METTL25, SCYL2, UNC119B, POLR3B, ZNF10, PLEKHG7, TMEM132B, SPPL3, CORO1C, TMCC3, FZD10, TPH2, ORAI1, MORN3, GNPTAB, COQ5, DYNLL1, CFAP251, ANO4, DNAH10, RPL6, ZC3H11D, CMKLR1, ARPC3, ABTB3, UBE2N, HCFC2, CSRP2, NUDT4, DCN, BTG1, HCAR1, SRRM4, HCAR2, PPP1CC, C12orf43, ANKLE2, NUDT4B, MLEC, MMAB, DIABLO, IL31, ANKS1B, TCP11L2, SLC8B1, SLC15A4, PRKAB1, WASHC3, TMEM132D, ZCCHC8, ASCL1, VSIG10, GIT2, BRAP, SYT1, RITA1, RILPL2, GLIPR1, FAABTP, NUAK1, BLTP3B, CDK17, RASAL1, TAOK3, ACSS3, ANKRD13A, DENR, RHOF, DHX37, HSP90B1, TRHDE, GTF2H3, DEPDC4, POP5, METAP2, TBX5, IGF1, KITLG, DTX1, ZNF26, ALDH1L2, KCTD10, NAP1L1, HCAR3, RIMBP2, MLXIP, PAH, CCDC92, CEP83, EPYC, ALDH2, UNG, NUP37, RNF10, ARL1, RAN, SOCS2, SDS, EP400, NEDD1, SFSWAP, ZNF664, SRSF9, RSRC2, PIWIL1, CCT2, WASHC4, HSPB8, TMEM132C, DDX55, TRAFD1, KERA, FGD6, PEBP1, KDM2B, DRAM1, CLIP1, GLT1D1, COX6A1, BICDL1, ULK1, POC1B, CCDC38, RPLP0, GAS2L3, TMED2, ASCL4, MRPL42, TDG, PITPNM2, SELPLG, MSI1, SLC5A8, WSCD2, SVOP, TRIAP1, SSH1, PXN, CABP1, ATP2B1, HECTD4, SUDS3, TMEM233, RAD9B, MAP1LC3B2, LIN7A, PXMP2, SETD1B, LUM, LRRC43, LRRC10, SH2B3, ISCU, RPH3A, AACS, PPP1R12A, TMTC2, ALX1, RASSF9, MMP17, ACTR6, ERP29, MYF5, RFC5, NR1H4, PRDM4, BEST3, MYF6, CCDC63, NFYB, GCN1, BCL7A, NAA25, CHFR, TRPV4, E2F7, SIRT4, DDX54, SLC17A8, TMEM263, GALNT4, SDSL, SNRNP35, TESC, GLTP, USP30, ARL6IP4, APPL2, LGR5, ZNF140, PLXNC1, FAM216A, ANAPC7, PTPRB, HRK, RLIG1, HIP1R, RAB35, APAF1, CEP290, CAPS2, TCTN2, CCDC59, WSB2, HPD, PARPBP, RBM19, PLBD2, ACACB, OAS2, POLE, TBX3

Column: 41467_2020_16682_MOESM11_ESM.xlsx-Supplementary_Data_8-Unnamed_18
Caption: Supplementary Data 8
Genes (120): RAD21L1, SNRPB, STK35, GNRH2, BFSP1, CPXM1, PCED1A, LRRN4, FAM110A, ADRA1D, ZNF343, LAMP5, OXT, PCNA, KIF16B, RBCK1, NSFL1C, SPTLC3, GFRA4, DEFB125, DEFB129, FLRT3, DEFB128, AVP, MACROD2, SIRPB2, SLX4IP, RASSF2, OTOR, SOX12, FERMT1, PANK2, ATRN, CHGB, PSMF1, MKKS, NRSN2, TASP1, UBOX5, SNAP25, CSNK2A1, TMX4, SNPH, DEFB127, JAG1, DSTN, PROKR2, SCRT2, BANF2, PLCB4, SIRPD, SIGLEC1, PRND, PTPRA, DNAAF9, NOP56, RNF24, PDYN, TRIB3, MAVS, PCSK2, CENPB, C20orf141, ANGPT4, PLCB1, TMC2, SNRPB2, RRBP1, SDCBP2, C20orf96, BMP2, PAK5, TBC1D20, FKBP1A, CDC25B, SMOX, NDUFAF5, ADAM33, SPEF1, ZCCHC3, TMEM74B, EBF4, MRPS26, SEL1L2, PRNP, RSPO4, MCM8, VPS16, HSPA12B, SLC4A11, TGM3, CRLS1, SHLD1, ANKEF1, TRMT6, DDRGK1, TMEM239, FASTKD5, TCF15, AP5S1, ESF1, DEFB132, SIRPG, TMEM230, BTBD3, SRXN1, TGM6, SLC23A2, C20orf202, SIRPB1, ITPA, ISM1, CDS2, SLC52A3, GPCPD1, SIRPA, DEFB126, IDH3B, HAO1, ADISSP

Column: 41467_2020_16682_MOESM11_ESM.xlsx-Supplementary_Data_8-Unnamed_19
Caption: Supplementary Data 8
Genes (15): RAB31, MTCL1, PPP4R1, ANKRD12, LRRC30, PTPRM, RAB12, TXNDC2, APCDD1, RALBP1, VAPA, TWSG1, NDUFV2, NAPG, PIEZO2

Column: 41467_2020_16682_MOESM11_ESM.xlsx-Supplementary_Data_8-Unnamed_20
Caption: Supplementary Data 8
Genes (483): SCOC, TMEM165, GASK1B, SPRY1, ARHGEF38, TLL1, ADH1C, TBCK, JCHAIN, NOA1, METAP1, SH3D19, UGT2A3, SH3RF1, TKTL2, TSPAN5, RAP1GDS1, PAQR3, GALNT7, SPARCL1, CFAP97, EDNRA, NMU, UBE2D3, PARM1, PGRMC2, PDGFC, SLC39A8, ANXA5, SCLT1, UFSP2, LARP7, CLGN, FREM3, BMP2K, SORBS2, RASGEF1B, NPNT, GLRA3, HPSE, UGT2B7, DCK, ANKRD50, FGA, GAR1, SMR3A, HNRNPD, GPM6A, ARLN, THAP9, BMP3, TRIM2, G3BP2, UGT2B17, TMEM154, MAP9, GK3, ASB5, CCNA2, PPBP, WDFY3, ELOVL6, UGT2B4, KLHL2, NAA11, MAPK10, SAP30, FAM149A, PRMT9, CNOT6L, HERC6, HAND2, TMPRSS11A, CTSO, FAM241A, SHROOM3, PDLIM3, DCHS2, ARSJ, LRBA, MTTP, NPY1R, STATH, SNCA, CYP2U1, AIMP1, SETD7, ALB, ADH6, WDR17, DCLK2, ENPEP, CENPC, MND1, SGMS2, GK2, TACR3, TMEM150C, PRR27, RPS3A, TTC29, COL25A1, MFAP3L, LEF1, EXOSC9, PAPSS1, MGST2, C4orf51, PPP3CA, SEC24B, CYP4V2, EIF4E, MUC7, ANKRD37, FRAS1, METTL14, COQ2, ODAPH, CCNI, NOAZFP, SPOCK3, ZFP42, FHIP1A, SLC10A7, GPRIN3, EXOC1, NPY5R, BLTP1, AFG2A, FNIP2, SPCS3, RBM46, DMP1, AP1AR, ABCG2, SMARCA5, CFAP299, ETFDH, NDNF, IBSP, CXCL9, ANTXR2, LSM6, GRIA2, ALPK1, TBC1D9, EPGN, FBXO8, TECRL, FRG2, MCUB, COX18, GAB1, GUCY1B1, TIGD4, UGT2A2, CABS1, RRH, NDST4, HELT, PLRG1, UTP3, TRMT10A, ELMOD2, CXCL6, ANAPC10, PDE5A, GLRB, NDUFC1, PPM1K, MRPS18C, LRAT, SYNPO2, AFF1, CXCL5, LIN54, PPA2, DDX60, GC, MTNR1A, FHDC1, PF4, IRF2, RXFP1, TRAM1L1, SMR3B, YTHDC1, INTU, ADH5, NAA15, C4orf33, BTC, KLKB1, PRIMPOL, ASIC5, GRSF1, CPE, CCNG2, FGG, RNF150, STBD1, RAPGEF2, ABHD18, FBXW7, ANXA10, CSN2, ACSL1, NFKB1, TMEM131L, GNRHR, IL15, CDKN2AIP, LAMTOR3, SLC9B1, DDIT4L, CISD2, STOX2, SLC25A4, ADAD1, ENOPH1, USO1, CENPE, ADGRL3, EMCN, ING2, ADAM29, ADH7, PDHA2, ADH4, SRP72, NR3C2, FSTL5, IL2, TLR3, PDCL2, IL21, TMPRSS11D, NKX6-1, CDS1, TMEM192, SCARB2, NPY2R, SLC4A4, GUCY1A1, SLC9B2, PTPN13, CLDN24, HTN1, HELQ, BANK1, MANBA, SLC7A11, EREG, BBS7, CXXC4, MAML3, GYPA, MOB1B, FAM47E, DCTD, RUFY3, BBS12, SLC25A31, CXCL11, PCDH18, TET2, ART3, CDKL2, C4orf36, INTS12, COPS4, HTN3, ARHGAP24, CEP135, FRG1, RCHY1, FGF2, FAM13A, TMEM184C, SULT1B1, CXCL3, DSPP, RAB33B, VEGFC, PF4V1, INPP4B, ZGRF1, PABPC4L, CLDN22, WWC2, LRP2BP, SDAD1, CFAP96, BDH2, PRDM8, SCD5, TRPC3, HNRNPDL, CAMK2D, FAM47E-STBD1, DNAJB14, MFSD8, ENAM, ANK2, HMGB2, ARL9, ADH1B, MGARP, MYOZ2, GYPB, AADAT, HSPA4L, NUDT6, OTUD4, CEP44, CCDC158, CBR4, SPINK2, GALNTL6, ODAM, FGB, CFI, PRKG2, HSD17B11, PAICS, NOCT, NEIL3, HSD17B13, REST, JADE1, MMAA, ADAMTS3, NDST3, GYPE, TNIP3, PALLD, FAT4, CXCL10, CENPU, SFRP2, CLOCK, PLK4, TRIML2, IGFBP7, PPAT, CASP6, FDCSP, AGA, EGF, PIGY, ANXA3, AFP, NEUROG2, THAP6, PCDH10, HPGDS, MTHFD2L, SNX25, RNF175, CXCL2, AMTN, ANKRD17, TRIML1, NAP1L5, AREG, PDLIM5, UGT2A1, STPG2, DUX4, PPEF2, HPGD, OPRPN, TMPRSS11E, TMA16, USP53, SLC10A6, DAPP1, SPMIP2, TLR2, SYT16, UGT2B10, PRDM5, TMEM144, ENPP6, ELF2, LRIT3, RPL34, DDX60L, USP38, TRIM61, TIFA, OSTC, KLHL8, GRID2, SULT1E1, NUP54, HPF1, CSN1S1, SEC24D, SMARCAD1, UCP1, PKD2, FAT1, CLCN3, DKK2, CASP3, C4orf17, CXCL13, MAB21L2, UBA6, STAP1, PLAC8, NPFFR2, TDO2, ABCE1, ZNF827, TMPRSS11F, HHIP, POLR2B, MMRN1, ABRAXAS1, NUDT9, MSMO1, SOWAHB, CXCL1, HERC5, SPP1, NAAA, TMPRSS11B, CSN3, SEC31A, RASSF6, FGF5, UGT2B15, QRFPR, HOPX, ARHGAP10, NEK1, SCRG1, CXCL8, SRD5A3, FABP2, SMAD1, ARFIP1, UNC5C, AASDH, MRPL1, SMIM43, PLA2G12A, TIGD2, CCDC110, C4orf46, UGT2B28, PITX2, PRSS12, ADH1A, ATOH1, PRSS48, RWDD4, MAD2L1, HADH, EPHA5, AFM, LARP1B, NAF1, HERC3, BMPR1B, TRIM60, SPATA4, UGT8, AMBN, TRAPPC11, F11, PPID, GSTCD, UGT2B11, MEPE, ETNPPL, CCSER1, POU4F2, H2AZ1, GATB, CRACD

Column: 41467_2020_16682_MOESM11_ESM.xlsx-Supplementary_Data_8-Unnamed_21
Caption: Supplementary Data 8
Genes (207): KRTAP10-5, C21orf58, ICOSLG, COL6A1, MRPS6, KRTAP10-9, DNMT3L, ADARB1, KRTAP20-4, IGSF5, PSMG1, FAM3B, POFUT2, KRTAP8-1, PWP2, SLC37A1, TMPRSS3, KRTAP22-2, SCAF4, PRDM15, TFF2, TTC3, MCM3AP, GET1, MRAP, IFNAR2, TMPRSS2, RRP1B, GABPA, CBS, KRTAP15-1, AIRE, KRTAP13-1, RCAN1, KRTAP13-3, KRTAP19-5, ZBTB21, U2AF1, TSPEAR, AGPAT3, MRPL39, KRTAP6-2, DYRK1A, KRTAP12-4, MX1, KRTAP12-3, SAMSN1, KRTAP19-3, SYNJ1, CBR3, KRTAP19-8, PRMT2, USP16, KRTAP19-6, CRYZL1, GATD3, ATP5PF, NDUFV3, RSPH1, TFF3, PAXBP1, DONSON, MX2, DSCAM, TMPRSS15, KRTAP21-2, PTTG1IP, OLIG1, KRTAP10-7, KRTAP10-3, KCNJ6, CRYAA, KCNE1, KRTAP19-1, ETS2, LIPI, JAM2, LSS, CHODL, KCNE2, WDR4, APP, ATP5PO, KRTAP10-8, LTN1, KRTAP25-1, RUNX1, SETD4, KRTAP22-1, EVA1C, CLDN17, PCBP3, SIK1, KRTAP10-11, CBR1, CHAF1B, PCP4, SUMO3, NCAM2, MAP3K7CL, SMIM11, FTCD, PKNOX1, RWDD2B, PDE9A, UBE2G2, KRTAP19-4, CLDN8, COL18A1, KRTAP20-2, RBM11, BACH1, BACE2, KRTAP21-1, SPATC1L, DNAJC28, SH3BGR, TCP10L, UMODL1, KRTAP19-7, MIS18A, PFKL, ABCG1, TIAM1, KRTAP13-2, GRIK1, USP25, SLC19A1, HUNK, SLC5A3, RIPPLY3, CYYR1, KRTAP10-2, TRAPPC10, KRTAP12-1, IFNGR2, CCT8, KRTAP11-1, HLCS, KRTAP19-2, C2CD2, HEMK2, KRTAP23-1, S100B, TMEM50B, ADAMTS5, KRTAP10-12, HSPA13, NRIP1, KRTAP6-1, SIM2, HSF2BP, KCNJ15, KRTAP10-4, OLIG2, BTG3, C21orf91, UBASH3A, DOP1B, PDXK, EPCIP, HMGN1, CFAP410, TFF1, PIGP, IFNAR1, MORC3, KRTAP10-6, DIP2A, KRTAP27-1, KRTAP20-1, KRTAP10-1, COL6A2, KRTAP6-3, KRTAP10-10, PCNT, BRWD1, CSTB, ERG, KRTAP7-1, SOD1, CLIC6, CXADR, GART, ADAMTS1, KRTAP12-2, SLX9, RRP1, LCA5L, IL10RB, CFAP298, URB1, ITSN1, KRTAP13-4, CLDN14, KRTAP20-3, YBEY, TRPM2, LRRC3, RIPK4, KRTAP21-3, B3GALT5, KRTAP24-1, KRTAP26-1, SON, ITGB2, VPS26C

Column: 41467_2020_16682_MOESM11_ESM.xlsx-Supplementary_Data_8-Unnamed_26; 41467_2020_16682_MOESM11_ESM.xlsx-Supplementary_Data_8-Unnamed_63
Caption: Supplementary Data 8
Genes (21): POTEG, OR4K5, OR11H4, OR4N2, OR11H2, OR4K17, OR4L1, CCNB1IP1, OR4K15, OR11H6, OR4K13, TTC5, OR11G2, OR4Q3, OR4N5, OR4M1, OR4K14, OR4K1, POTEM, OR4K2, OR11H12

Column: 41467_2020_16682_MOESM11_ESM.xlsx-Supplementary_Data_8-Unnamed_27
Caption: Supplementary Data 8
Genes (151): RTP1, OSTN, GPR160, ETV5, B3GNT5, TBCCD1, ECE2, TBL1XR1, HES1, LAMP3, YEATS2, ABCC5, PIK3CA, CCDC50, P3H2, MUC4, APOD, PYDC2, SI, SOX2, LPP, TTC14, MB21D2, GHSR, MAP6D1, FAM43A, KLHL24, MCF2L2, ZNF639, RPL39L, NLGN1, ADIPOQ, CLDN16, HRG, ACTRT3, LRRC31, ALG3, PPP1R2, ECT2, SPATA16, GNB4, PRKCI, KCNMB3, ATP13A3, CLCN2, RTP4, AHSG, AP2M1, RTP2, IL1RAP, EIF4A2, MFN1, FXR1, GP5, TMEM212, FAM131A, ST6GAL1, PSMD2, POLR2H, SEC62, BCL6, MCCC1, LRRIQ4, NDUFB5, VWA5B2, TPRG1, PEX5L, EIF5A2, SENP2, CCDC39, TMEM41A, MUC20, EHHADH, GMNC, SERPINI2, TP63, FETUB, ZBBX, MAP3K13, BCHE, KCNMB2, DVL3, SLC2A2, SLITRK3, NCEH1, CLDN11, THPO, PARL, ACTL6A, OPA1, MRPL47, TRA2B, KNG1, C3orf70, TNIK, NAALADL2, CRYGS, TMEM44, DNAJC19, SERPINI1, KLHL6, SLC7A14, MECOM, CHRD, CAMK2N2, TNFSF10, TNK2, ABCF3, LRRC34, LSG1, SAMD7, UTS2B, WDR49, RFC4, MYNN, PLAAT1, FGF12, HTR3D, CLDN1, VPS8, EIF2B5, ACAP2, LRRC15, DGKG, ATP13A5, PLD1, EPHB3, HTR3C, RPL22L1, PDCD10, SKIL, MAGEF1, FNDC3B, ATP11B, EIF4G1, GOLIM4, DNAJB11, USP13, SST, XXYLT1, PHC3, LIPH, MASP1, DCUN1D1, ZMAT3, HTR3E, ATP13A4, CPN2, TMEM207, TFRC, IGF2BP2

Column: 41467_2020_16682_MOESM11_ESM.xlsx-Supplementary_Data_8-Unnamed_28
Caption: Supplementary Data 8
Genes (12): OR14J1, OR5V1, GABBR1, OR12D2, OR2H2, OR11A1, OR10C1, OR2J2, MAS1L, OR12D3, UBD, OR2H1

Column: 41467_2020_16682_MOESM11_ESM.xlsx-Supplementary_Data_8-Unnamed_29
Caption: Supplementary Data 8
Genes (475): CYBC1, C17orf58, CYB561, ACTG1, OGFOD3, TUBD1, WIPI1, GRN, MRPS7, CCDC43, H3-3B, FAM117A, TOB1, TMEM100, CASKIN2, CSNK1D, DDX5, ENDOV, PPP1R27, SSTR2, BTBD17, CHMP6, GH2, ERN1, UBTF, SIRT7, DUS1L, MYCBPAP, CHAD, CRHR1, ATXN7L3, HOXB2, C17orf67, ENPP7, CDK5RAP3, MTMR4, XYLT2, TBC1D16, EME1, LRRC45, ICAM2, RNF43, CHCT1, MRPL10, MMD, RNF213, CBX1, GPATCH8, SP6, TMEM106A, PYCR1, PVALEF, MAPT, VMP1, NOG, DCXR, TMC8, EFCAB3, MAP3K14, AFMID, GOSR2, APOH, LPO, SRP68, CACNG5, YPEL2, ARHGAP27, PHOSPHO1, CACNA1G, SMURF2, WFIKKN2, PRPSAP1, VEZF1, SLC38A10, MRPS23, CD300LB, MRPL38, LRRC37A, FOXJ1, BRIP1, EFCAB13, ANKFN1, SMIM5, G6PC3, RPRML, CACNG4, MBTD1, SOST, CDC27, PTRH2, TMEM235, GIP, IL40, CALCOCO2, PYY, KIF2B, TBX4, FAM20A, EIF4A3, NME1, MGAT5B, ZNF652, TBCD, NOTUM, OTOP3, CUEDC1, TMC6, HEXD, UBE2Z, AMZ2, SNX11, CD79B, TRIM25, ARL4D, FTSJ3, SMG8, SCRN2, PRAC2, ANKRD40CL, CYTH1, HGS, COIL, LRRC59, TMEM94, EXOC7, ATP5PD, MSI2, RAB37, UNC13D, HDAC5, EPX, ITGB3, RPL38, TEX14, TOM1L1, COG1, ITGA2B, CACNG1, CD300LF, ASB16, KPNA2, NACA2, DNAAF19, METTL2A, NSF, JPT1, MKS1, CSH2, CD300A, MYL4, DNAH17, TRIM65, SDK2, NGFR, FMNL1, HOXB4, MFSD11, TEX19, SEPTIN4, GCGR, HSF5, UTP18, ABCC3, SOCS3, SLC16A5, CEP112, TBKBP1, GRB2, NPEPPS, PRR29, STXBP4, SOX9, EVPL, KCTD2, RNF157, MILR1, NME1-NME2, ST6GALNAC1, BPTF, GALK1, MIF4GD, AKAP1, MEIOC, SECTM1, WDR45B, ERLN, RAD51C, NME2, KANSL1, NAT9, MXRA7, ARHGDIA, JMJD6, NAGS, CD300LD, SPAG9, PRR11, KAT7, OTOP2, GNA13, NPTX1, CLTC, SLC4A1, TTYH2, TSEN54, GPRC5C, CCDC57, NFE2L1, WNT3, TIMP2, MPP2, TAC4, NPLOC4, MYADML2, DCAF7, ARSG, GH1, SAMD14, LRRC37A3, CSH1, CDK3, MAFG, FASN, UBE2O, SCPEP1, RECQL5, GPS1, ANAPC11, METRNL, ABCA8, PRAC1, PLEKHM1, USP32, SRSF1, B4GALNT2, ASPSCR1, HOXB5, MPP3, HOXB9, MEOX1, SNF8, PPY, FAM171A2, TMUB2, ZNF750, TEN1, SLC38A12, UTS2R, DLX4, PSMC5, EPN3, GRIN2C, WNT9B, SPHK1, CA4, NXPH3, NARF, QRICH2, PNPO, TRIM47, MRC2, ACOX1, GNGT2, NOL11, TMEM92, PECAM1, ACBD4, PHB1, HOXB1, IGF2BP1, TBX21, SCN4A, ANKRD40, GFAP, STH, LMTK1, ACSF2, MRPL58, TEPSIN, SKA2, MTNAP1, WBP2, STRADA, SPPL2C, ALYREF, DHX8, SEC14L1, ITGB4, AANAT, HOXB13, HOXB8, TNRC6C, PRKCA, TMEM101, BIRC5, GDPD1, CARD14, FSCN2, PDK2, ABI3, TEX2, SYNGR2, P4HB, CYGB, ACE, CFAP97D1, TLK2, CD300LG, DBF4B, CCDC40, MRPL27, RGS9, GAA, RUNDC3A, PPM1E, CANT1, MAP2K6, KIF18B, CDR2L, LLGL2, HOXB7, RAB40B, HEXIM1, CD7, BAIAP2, BAHCC1, LUC7L3, PLCD3, HID1, FAAP100, NDUFAF8, CSHL1, LSM12, OR4D2, SUMO2, OR4D1, GALR2, NMT1, HOXB3, TACO1, SMARCD2, UNK, CPSF4L, LGALS3BP, TTLL6, COPZ2, NPB, MAP3K3, UBALD2, CA10, RPS6KB1, PRKAR1A, PPP1R9B, ARL16, MPO, RHBDF2, ENGASE, RAC3, VCF1, HROB, RFNG, KCNH6, SP2, NUP85, SAP30BP, INTS2, TRIM37, ABCA5, SUPT4H1, CDC42EP4, MCRIP1, SPATA32, DGKE, METTL23, DUSP3, HEATR6, COX11, FADS6, MYO15B, GGA3, PRCD, DCAKD, CCDC137, COL1A1, TSPAN10, ETV4, HEXIM2, NHERF1, FBF1, PITPNC1, APPBP2, C1QL1, DNAI2, SLC25A39, AXIN2, CCDC47, DLX3, LRRC46, LRRC37A2, PRR15L, DYNLL2, RBFOX3, OSBPL7, SPOP, CD300C, ABCA9, KCNJ16, ABCA10, CBX4, QTGAL, HIGD1B, LIMD2, OXLD1, ABCA6, RPTOR, SLC26A11, TSPOAP1, MRPL12, CBX2, DHX40, TANC2, ARL17A, DDX42, RNFT1, GPR142, PCYT2, RSAD1, ZACN, SLC16A6, KPNB1, USP36, SGCA, SKAP1, PPM1D, SLC25A19, SRSF2, FOXK2, FN3KRP, POLG2, CEP95, CD300E, ARMC7, PCTP, MED13, SLC39A11, HELZ, SGSH, NT5C, FN3K, GJC1, KCNJ2, SLC16A3, SLC35B1, FDXR, C1QTNF1, KIF19, CBX8, ATP5MC1, PDE6G, ADAM11, ITGA3, TBX2, SPATA20, PSMD12, ARL17B, BCAS3, ST6GALNAC2, FZD2, SLC25A10, PGS1, HOXB6, TK1, HLF, EFTUD2, USH1G

Column: 41467_2020_16682_MOESM11_ESM.xlsx-Supplementary_Data_8-Unnamed_30
Caption: Supplementary Data 8
Genes (19): KRTAP10-10, TSPEAR, KRTAP12-2, TRPM2, KRTAP10-11, KRTAP10-1, KRTAP10-7, KRTAP10-3, KRTAP10-8, KRTAP10-9, KRTAP10-4, KRTAP12-1, KRTAP10-2, LRRC3, KRTAP10-5, KRTAP10-12, KRTAP12-3, KRTAP12-4, KRTAP10-6

Column: 41467_2020_16682_MOESM11_ESM.xlsx-Supplementary_Data_8-Unnamed_31
Caption: Supplementary Data 8
Genes (23): IFI16, OR6K3, OR10Z1, AIM2, CD1C, CD1B, OR6K2, PYHIN1, CADM3, CD1E, MNDA, OR6P1, OR6N2, CD1A, OR6N1, OR10K2, OR10R2, OR6Y1, OR10T2, SPTA1, OR6K6, OR10X1, OR10K1

Column: 41467_2020_16682_MOESM11_ESM.xlsx-Supplementary_Data_8-Unnamed_32
Caption: Supplementary Data 8
Genes (9): VOPP1, ZNF713, MRPS17, EGFR, POM121L12, VSTM2A, SEC61G, NIPSNAP2, LANCL2

Column: 41467_2020_16682_MOESM11_ESM.xlsx-Supplementary_Data_8-Unnamed_33
Caption: Supplementary Data 8
Genes (9): CCDC171, PSIP1, BNC2, FREM1, TTC39B, NFIB, ZDHHC21, SNAPC3, CER1

Column: 41467_2020_16682_MOESM11_ESM.xlsx-Supplementary_Data_8-Unnamed_34
Caption: Supplementary Data 8
Genes (42): HBG2, UBQLNL, OR52R1, OR51B2, OR51A4, OR51D1, OR51A2, OR51G1, OR52E2, OR51V1, OR51F1, OR51B4, OR51F2, UBQLN3, TRIM6, TRIM6-TRIM34, OR51M1, OR51L1, OR52D1, OR51Q1, HBG1, OR52A5, TRIM68, HBD, OR51E1, OR51E2, OR51I1, OR51B6, OR52B6, OR52I1, OR51B5, OR52A1, HBE1, OR51S1, OR52H1, MMP26, OR51T1, OR52J3, OR51I2, OR51G2, HBB, OR51A7

Column: 41467_2020_16682_MOESM11_ESM.xlsx-Supplementary_Data_8-Unnamed_35
Caption: Supplementary Data 8
Genes (486): GTF3C5, TBC1D2, STRBP, GRIN3A, RXRA, CERCAM, ABCA1, UGCG, MRPL41, C5, MUSK, DYNC2I2, C9orf153, ZNF883, FCN1, PMPCA, ENG, PHF19, C8G, SEMA4D, ST6GALNAC6, NDOR1, SURF2, ZNF484, SURF1, IARS1, DIPK1B, RASEF, FBXW2, SHOC1, PTGDS, GALNT12, NIPSNAP3B, ZMYND19, STX17, INIP, NUP188, SLC44A1, FIBCD1, LCN9, MEGF9, CEP78, PKN3, TMOD1, AGTPBP1, GKAP1, AK1, RALGDS, PTGES2, FRRS1L, ZBTB34, ECM2, LCN6, ALDOB, GTF3C4, TLE4, PDCL, SLC71A2, COL5A1, XPA, WDR31, SPATA31E1, ADAMTS13, PPP6C, SLC27A4, HEMGN, AK8, GADD45G, RAPGEF1, QRFP, TTC16, FCN2, ABL1, CNTRL, OR13C3, RALGPS1, GRIN1, NACC2, PRPF4, BBLN, SLC2A6, BICD2, EDF1, DPM2, EXOSC2, CEL, MRPL50, OR1L4, WNK2, MRPS2, OBP2B, FOXE1, ABITRAM, BAAT, GLT6D1, QSOX2, NOXA1, BSPRY, NTRK2, RNF183, TXN, ANKS6, ZNF367, SUSD3, GPR21, GARNL3, SEC16A, TPRN, NAA35, KCNT1, PTPDC1, PGAP4, UBQLN1, PTBP3, CARD19, HSPA5, CFAP77, RBM18, POLE3, PTGES, NSMF, LRSAM1, RABL6, GAS1, SH2D3C, CENPP, MRRF, SPIN1, RNF224, PAEP, SETX, OMD, SLC25A25, CTSL, OR1N1, LPAR1, SPTAN1, TOR4A, MYMK, FKTN, INVS, SPATA31D1, IPPK, TOR1B, SPOUT1, ISCA1, EGFL7, SH3GLB2, OR2K2, ELP1, ZNF79, DAB2IP, PTCH1, PRRX2, OR13C9, ZBTB6, PAPPA, NIPSNAP3A, OR1L6, FPGS, FANCC, RNF20, GOLGA2, SURF6, RPL12, WDR38, SPATA31C1, AUH, HABP4, RNF208, FRMD3, PHYHD1, GOLM1, RAB14, RGS3, MIGA2, TMEM268, AOPEP, RAD23B, DAPK1, ZNF483, MAN1B1, FAM120AOS, NDUFA8, COQ4, TTLL11, STKLD1, ZBTB43, CRAT, TRIM14, DENND1A, PSAT1, TSC1, HSDL2, NR6A1, TRUB2, PLPP7, PLPPR1, LCN12, LCN1, FBP2, PIP5KL1, RABGAP1, ZER1, GLE1, SPTLC1, LRRC26, OBP2A, PRRC2B, TMEM250, BRD3OS, GPR107, SCAI, GABBR2, MVB12B, IDNK, PIERCE1, KIAA1958, SAPCD2, HNRNPK, GNG10, UCK1, ZNF782, CIMIP2A, FUT7, NEK6, MORN5, KIF12, FGD3, CFAP157, DOLK, NRARP, CDK9, ROR2, LHX6, ZFP37, TNFSF15, ALG2, PSMD5, SLC2A8, SUSD1, OR1J1, TNC, CYLC2, LCN10, ACTL7A, PAXX, NIBAN2, CLIC3, OR5C1, OR1B1, KLF4, TUBB4B, OGN, SYK, ANGPTL2, GGTA1, TUT7, NFIL3, SMC2, TMEFF1, GNAQ, LMX1B, ANP32B, USP20, ADAMTSL2, NELFB, COL15A1, PTPN3, IER5L, LAMC3, OLFML2A, EXD3, EHMT1, CKS2, TAL2, ZDHHC12, ERP44, NXNL2, OR1Q1, ZNF169, NOL8, TDRD7, ODF2, SLC35D2, STPG3, ANAPC2, GBGT1, LCNL1, ARRDC1, NUTM2G, DBH, FSD1L, OR1J4, ENDOG, NAIF1, SPATA31C2, VAV2, SECISBP2, BARX1, ASB6, DPP7, MAPKAP1, WDR5, ST6GALNAC4, PNPLA7, CACFD1, OR13C8, FNBP1, SVEP1, ENTPD8, LHX2, NPDC1, NUTM2F, DNAJC25-GNG10, TEX10, CCDC180, ENTPD2, C9orf43, PHF2, UBAC1, MSANTD3, ZBTB26, TSTD2, FKBP15, CDC14B, NOTCH1, NTNG2, HDHD3, SNX30, DDX31, NR4A3, RPL35, URM1, TMEM141, OR13D1, LHX3, TNFSF8, ZNF189, OR1L8, GAPVD1, LRRC8A, PHPT1, HSD17B3, TOR2A, SEC61B, COL27A1, CDC26, ASS1, OR13C4, PPP3R2, LCN8, C9orf78, ECPAS, OR1J2, C9orf152, NCBP1, TMEM38B, TOR1A, BARHL1, EEIG1, FAM163B, PALM2AKAP2, OR13C2, C9orf50, ABCA2, PBX3, CAMSAP1, SURF4, AKNA, SARDH, S1PR3, SWI5, RABEPK, CTNNAL1, KIF27, DNLZ, INPP5E, POMT1, PPP1R26, SSNA1, GOLGA1, GSN, ABO, PTGS1, DOLPP1, OR1L3, DNM1, DPH7, PTGR1, ZNF510, ALAD, DNAJC25, NANS, GPSM1, SOHLH1, WHRN, SET, SPACA9, SNAPC4, TTF1, AGPAT2, KYAT1, AMBP, ATP6V1G1, MED27, SLC46A2, TGFBR1, GFI1B, ENTR1, OR1K1, SLC31A1, ERCC6L2, QNG1, NTMT1, MSANTD3-TMEFF1, TRAF1, CYSRT1, CTSV, OR13C5, MAMDC4, FUBP3, OLFM1, OR13F1, TXNDC8, TRAF2, ARPC5L, ORM1, DIRAS2, FBP1, ACTL7B, AIF1L, ORM2, NINJ1, CIZ1, RPL7A, SLC28A3, CARD9, ZNF462, STOM, OR1L1, TBC1D13, FAM78A, TRIM32, SHC3, CCDC183, MED22, TRMO, LCN2, PTRH1, ASPN, ZNF618, RMI1, PRDM12, TMEM245, STXBP1, CORO2A, TLE1, NUP214, CDK5RAP2, CDK20, LCN15, SLC31A2, BRD3, ADGRD2, CRB2, TLR4, EPB41L4B, NCS1, RC3H2, AJM1, TMEM203, CACNA1B, NR5A1, SPATA31D4, REXO4, UAP1L1, FAM120A, ASTN2, PRXL2C, OR1N2, PTPA, PSMB7, CAVIN4, FBXW5, SLC34A3
